Paper: PMC3327330
Source: Rummagene, which extracts columns of genes from supplementary tables. Genes are given as human symbols even where the study used another organism, and not in the table's order.

Column: 1533.nxml--Hit
Caption: 2006; Polevoy et al., 2009. In addition, several novel PI4KIIIβ interaction partners were identified (**Table 1**)  List of FLAG-PI4KIIIβ interactors and average spectra detected using AP-MSGBAYWHABYWHAGYWHAHYWHAQRAB11BC10orf76LIMP-2MTA2RAB11FIP2MRPL11
Genes (11): RAB11FIP2, MTA2, YWHAH, YWHAQ, RAB11B, MRPL11, GBA1, YWHAB, SCARB2, ARMH3, YWHAG
